Paper: PMC6418047
Gene lists read by software from the paper's tables and supplementary files (Rummagene). Names were converted to human gene symbols, whatever the organism studied; row order is not kept.

Column: Table_5.XLSX-Sheet1-Unnamed_3
Caption: take part in specific drug-abuse-related pathways and might serve as targets for selective treatments. **Supplementary Table 6**  Click here for additional data file
Genes (27): CALCRL, ACHE, GCGR, OPRM1, NPPB, SLC6A4, DRD3, THRB, TRPA1, PRCP, AOX1, SLC6A1, CTSS, SLC6A11, PGR, GRIK2, TRPV1, NCF4, DRD4, SLC6A13, ADRA2A, ADRA2C, CHRNA3, TSPO, ADRA2B, POMC, CHRNB4

Column: Table_3.XLSX-Sheet1-Unnamed_4
Caption: 50 input drugs and 89 targets (composed of 41 known and 48 novel targets; **Supplementary Table 3**)  Click here for additional data file
Genes (89): P2RX7, PPARD, CALCA, DHFR, ADRA1A, S1PR1, IGF1R, CHRM5, GABRR2, CHEK1, ADRA2A, HTR2B, GABRA6, CNR1, CRHR2, OPRK1, TRPV4, SLC18A3, CCKBR, VDR, ESR2, HTR6, OPRD1, AR, DRD3, PGR, THRB, PTAFR, SLC6A3, HRH4, DRD2, ADRA1D, CNR2, SRD5A1, GABRG3, HTR2C, F10, DRD5, NR3C1, OPRM1, SIGMAR1, PTGS2, PTGDR2, P2RY12, GLP1R, GLRA1, CTSS, HMGCR, CALCRL, GABRR1, TRPV2, GCGR, NR1H2, GABRQ, TYMS, HRH1, SLC6A4, ERBB2, EPHX2, MAPK14, CHRM3, IKBKB, HTR3A, ADRA2B, DRD4, CDK2, DHFR2, EGFR, CHRM1, SLC6A2, HTR1A, GABRG2, TSPO, ADRA2C, CRHR1, GABRA4, HDAC6, DRD1, DPP7, CCKAR, HRH3, PIK3CA, PPARG, CHRM4, HTR2A, ADRA1B, HTR7, TRPV1, GABRR3

Column: Table_2.XLSX-Known_targets-Unnamed_4
Caption: A dataset of 142 known targets, listed in **Supplementary Table 2**  Click here for additional data file
Genes (142): OPRM1, SCN5A, GRIN2A, NPPB, HTR1A, SIGMAR1, PGRMC1, CARTPT, NCF2, CHRNA4, GABRA6, ADRA1B, HTR3A, HTR5A, HTR1F, CHRNA2, GABRQ, POMC, TMIGD3, ADRA2C, CHRNB3, SLC6A5, HTR7, HTR2A, GABRB2, TACR1, CHRNA10, SLC6A11, CHRM5, CHRNB4, GABRA5, SLC6A12, CHRNB2, HTR2B, ADRA1D, PRCP, CHRM2, GABRA4, CHRM1, GABRB3, GRIN3A, SLC6A20, ADRB1, CYBB, HTR3C, HTR2C, GRIN2B, GABRG1, HTR1D, SLC6A2, AOX1, SLC6A3, ADRA1A, OPRL1, GRIA2, SLC6A14, SLC6A19, PGR, GABRA1, AR, DRD2, SLC18A1, SLC6A18, XDH, SCN11A, ADRB3, RAC1, SLC6A17, CHRNA9, CHRNE, CNR1, HTR3E, GABRR1, GRIN2D, CHRNB1, SLC6A15, GABRG3, CHRM4, HTR1E, CACNA1A, KCNH2, GABRR3, ALB, MAOA, SLC6A8, SLC6A9, MAOB, OPRK1, CHRNA5, ACHE, SLC6A6, NCF4, CYBA, BRD4, ORM1, SLC6A4, HTR1B, ADRA2A, CNR2, OPRD1, GABRD, CHRNA1, CHRND, SLC6A13, HTR3D, SLC6A7, GABRR2, CHRNA7, GRIN1, GABRP, CHRNA6, HRH4, ADRB2, GRIN2C, ORM2, HTR6, CHRNG, GABRA3, SLC52A2, CHRM3, GRIN3B, TRPA1, ADRA2B, TAAR1, GPR55, DRD3, CHRNA3, SLC6A1, RAC2, GABRA2, BCHE, SLC18A2, SCN10A, GABRG2, GRIK2, GABRB1, GABRE, SLC6A16, HRH1, NCF1, TSPO, HTR3B
